Paper: PMC7896032
Gene lists read by software from the paper's tables and supplementary files (Rummagene). Names were converted to human gene symbols, whatever the organism studied; row order is not kept.

Column: main.nxml--Gene
Caption: Lithuania and 100 nM forward and reverse primer. The primer sequences are presented in **Table 2**  The primers applied in qPCRFOSFOSL1FHL2MYCGAPDHB2MGAPDH v.2HS3-9HS3-1
Genes (6): B2M FHL2 FOS FOSL1 GAPDH MYC
